Gene lists read by software from the paper's tables and supplementary files (Rummagene). Names were converted to human gene symbols, whatever the organism studied; row order is not kept.

Genes (18): AMBP, APCS, C1R, C2, C3, C4BPA, C4BPB, C5, C6, C9, CFH, CFI, F9, IGLL5, LBP, LCAT, LGALS3BP, SERPINA3
Column: sj-docx-1-jnd-10.1177_22143602251410443.docx-0-Protein_group_ID_Gene_names; sj-docx-1-jnd-10.1177_22143602251410443.docx-0-Protein_group_ID_Gene_names

Paper: PMC13443340
